Paper: PMC9886283 (part 88 of 238)
Gene lists read by software from the paper's tables and supplementary files (Rummagene). Names were converted to human gene symbols, whatever the organism studied; row order is not kept.

Column: Table1.XLSX-target_module_dn_symbol-Unnamed_39
Caption: Click here for additional data file
Genes (2274): A2M AAR2 AARS1 AARSD1 ABCA5 ABCG4 ABHD10 ABHD11 ABHD14A ABHD17A ABHD2 ABHD4 ABITRAM ACACA ACADS ACADVL ACAT2 ACBD3 ACLY ACOT13 ACOT9 ACP6 ACTB ACTN1 ACTN3 ACTN4 ACTR3 ACTR3B ACTR6 ACYP1 ADAMTS6 ADARB1 ADCY3 ADCY7 ADGRA3 ADGRB2 ADGRE5 ADGRG1 ADGRL1 ADH1C ADH5 ADIRF ADK ADO ADRA2C ADRB1 ADTRP AEBP1 AEN AFF1 AFF4 AFG3L2 AGFG2 AGO1 AGO4 AGTPBP1 AHNAK2 AJAP1 AKAP13 AKAP7 AKAP8 AKAP9 AKR1B1 AKR7A2 AKR7A3 AKT1 ALAS1 ALCAM ALDH3B1 ALDH6A1 ALDH7A1 ALDH9A1 ALDOA ALDOB ALOX12 ALOXE3 AMD1 AMDHD2 AMIGO2 ANAPC5 ANGEL1 ANGPT2 ANGPTL2 ANKH ANKRD11 ANKRD17 ANKRD2 ANO10 ANO2 ANP32B ANP32E ANTKMT ANXA4 ANXA5 ANXA7 AOC2 AP5S1 APBA3 APBB1 API5 APOL3 APPL2 APRT AQP1 ARC ARCN1 AREL1 ARF1 ARF3 ARFGEF1 ARG2 ARGLU1 ARHGAP1 ARHGAP10 ARHGAP12 ARHGAP22 ARHGAP25 ARHGAP44 ARHGAP45 ARHGAP5 ARHGDIA ARHGEF12 ARHGEF16 ARHGEF7 ARID3A ARL2 ARL6IP1 ARMCX3 ARMCX5 ARNT2 ARPC1B ARPC5 ARPP19 ARRB2 ARSA ARSF ARSJ ASB1 ASB8 ASCC3 ASF1B ASIC3 ASL ASNS ASNSD1 ASS1 ASTN1 ATAD2B ATF1 ATF4 ATF5 ATG4B ATG9A ATMIN ATN1 ATP11B ATP13A1 ATP1A1 ATP1B1 ATP1B3 ATP5F1C ATP5F1E ATP5MC2 ATP5MC3 ATP5ME ATP5MF ATP5MG ATP6AP1 ATP6V0B ATP6V0E2 ATP6V1C1 ATP6V1D ATP6V1E1 ATP7A ATRNL1 ATRX ATXN7L3B AURKAIP1 AURKB AXL AZGP1 AZI2 B3GALT4 B4GALNT1 B4GAT1 B9D1 B9D2 BAG3 BANF1 BBS7 BBS9 BCAN BCKDHB BCL2L14 BCL6 BCL7B BDH1 BECN1 BEND5 BIN1 BIRC2 BIRC5 BLCAP BLNK BLTP2 BLVRA BMP2 BMP5 BMP7 BMS1 BNC1 BNIP3 BNIP3L BPHL BRCA1 BRCC3 BRD3OS BRMS1 BRSK2 BRWD1 BST1 BST2 BTBD1 BTBD2 BTD BTN2A1 BTN3A1 BTRC BUB1 BUD31 C10orf95 C1QTNF1 C1orf35 C21orf91 C2CD5 C5AR1 C6orf62 C8orf33 CA4 CABIN1 CACFD1 CACNA1C CACNA1I CACNB1 CACNG3 CACTIN CALCOCO1 CALML3 CALU CALY CAMKMT CAMKV CAMSAP2 CANT1 CAP1 CAPNS1 CAPZA2 CARD8 CARM1 CASC3 CASKIN2 CASP10 CASP4 CASP5 CAT CBFA2T2 CBFB CBLC CBLN1 CBR4 CBX1 CBX4 CBY1 CCDC186 CCDC69 CCHCR1 CCKBR CCN2 CCN5 CCNA2 CCNB1 CCNB1IP1 CCNB2 CCND1 CCNF CCNG1 CCNI CCNJL CCNT1 CCPG1 CCR4 CCR5 CCSER2 CCT6A CCT7 CD151 CD1D CD300A CD320 CD5 CD68 CD79B CD81 CD9 CDADC1 CDC123 CDC20 CDC25A CDC25B CDC42 CDC42EP4 CDC6 CDCA3 CDCA4 CDCA8 CDH2 CDH20 CDHR1 CDIP1 CDK1 CDK14 CDK18 CDK19 CDK2AP2 CDK4 CDK5R1 CDK7 CDKL3 CDKN1A CDKN1B CDKN3 CELF1 CELSR1 CEMIP2 CEND1 CENPF CENPN CENPO CENPU CEP112 CEP162 CEP170 CEP55 CEP57 CEP63 CEP76 CERK CERS4 CFAP20 CGGBP1 CHAC1 CHAF1B CHD4 CHEK2 CHERP CHIC2 CHKA CHL1 CHMP2A CHMP4A CHMP6 CHPF CHRD CHST8 CHSY1 CIAO3 CIZ1 CKAP2 CKAP4 CKAP5 CKS1B CKS2 CLASP2 CLCN2 CLCN3 CLCN6 CLDND1 CLEC2B CLIC4 CLK3 CLPB CLSTN1 CLTA CLTC CLUL1 CMC2 CMKLR1 CMTM6 CNDP2 CNKSR1 CNNM2 CNNM4 CNOT7 CNP CNTN2 COA1 COASY COBL COG2 COG4 COL4A1 COL8A2 COL9A1 COL9A3 COMMD9 COPB2 COPS3 COQ8A CORO2A COTL1 COX11 COX15 COX4I1 COX5A COX6C COX7B COX8A CPE CPED1 CPNE3 CPQ CPTP CREBZF CRK CROT CRTAP CRTC1 CRY1 CRYAB CRYBG2 CSE1L CSF1R CSF3 CSK CSNK1A1 CSNK1E CSNK1G1 CSNK1G2 CSNK1G3 CSNK2B CSRNP2 CSRP1 CST3 CTBP2 CTC1 CTIF CTNND1 CTSD CTSF CTSL CUEDC1 CUEDC2 CUL9 CUTC CYB5R2 CYC1 CYCS CYLD CYP27A1 CYP27B1 CYP46A1 CYP4F11 CYTH4 DAAM2 DAG1 DAP3 DAPK2 DARS1 DARS2 DAZAP1 DBF4 DBF4B DBI DCAF4 DCAF6 DCK DCLRE1A DCTD DDAH1 DDIT3 DDO DDRGK1 DDT DDX24 DDX25 DDX43 DDX46 DDX50 DEFB1 DENND4B DENND4C DENR DESI2 DET1 DFFA DFFB DGCR2 DGKI DHDDS DHFR DHRS7 DHX15 DIMT1 DIO2 DIP2A DIPK1A DIPK2B DIRAS3 DIS3 DIXDC1 DKC1 DLD DLG2 DLGAP5 DMAC2 DMPK DMXL2 DNA2 DNAAF1 DNAAF2 DNAAF5 DNAH6 DNAH7 DNAJA2 DNAJA3 DNAJB1 DNAJB12 DNAJB5 DNAJC1 DNAJC17 DNAJC2 DNAJC6 DNAJC9 DNALI1 DNM1L DNMT3A DOC2A DOCK2 DOCK5 DOCK9 DOLK DONSON DPH2 DPM2 DPP4 DPT DPYSL2 DR1 DRC11 DSC1 DSE DSN1 DSTYK DUS1L DUSP11 DUSP14 DUSP3 DYNC1H1 DYRK1A E2F1 E4F1 EAPP EBNA1BP2 EBP ECD ECH1 ECHDC2 ECHS1 ECI2 EDEM1 EDEM3 EDN1 EDNRB EED EEF1D EFCAB14 EFEMP1 EFEMP2 EFR3B EGFL6 EGFR EHHADH EHMT2 EIF1 EIF2B1 EIF3M EIF4B EIF4EBP1 EIF4G2 EIF5 ELAVL1 ELF2 ELF4 ELMO2 ELOVL1 ELOVL6 EMC2 EMC6 EMCN EML4 ENGASE ENPP2 ENTPD7 ENTR1 ENTREP1 ENTREP2 ENTREP3 EPB41L2 EPB41L4A EPRS1 EPS8 ERAL1 ERCC1 ERCC8 ERG28 ERGIC3 ERH ERO1A ERP29 ESD ETAA1 ETFB ETNK1 ETNK2 ETV4 EVI2A EWSR1 EXOC1 EXOC3 EXT1 EYA3 EZH2 F2R F8 FABP5 FADS2 FAIM FAM110B FAM111A FAM114A2 FAM120A FAM149A FAM149B1 FAM168A FAM168B FAM216A FAM222B FAM3C FARP1 FBXL14 FBXL18 FBXL6 FBXO21 FBXO28 FBXO42 FCGR2B FDFT1 FDXR FEN1 FEZ2 FGD6 FGF1 FGF5 FGF7 FGFR1 FGGY FHL1 FHL3 FIBP FILIP1L FKBP10 FKBP1A FKBP4 FKRP FKTN FLNB FLOT2 FLT1 FNBP1 FNBP1L FOLR2 FOLR3 FOXD2 FOXF2 FOXI1 FOXM1 FOXN1 FOXO3 FOXO4 FOXRED2 FRMPD1 FSTL1 FTO FUT1 FXYD7 FZD5 FZD9 G3BP1 GAA GAB1 GABRA5 GABRG2 GABRG3 GADD45A GADD45G GADD45GIP1 GAGE1 GAL3ST4 GALE GALK1 GALNT12 GALNT2 GAMT GART GAS6 GATAD2A GATD3 GCDH GCH1 GCKR GDF10 GDF15 GDI1 GDI2 GDPD3 GEMIN6 GET1 GFAP GFER GFI1 GFPT1 GFRA2 GFUS GGA1 GGCT GGH GGNBP2 GIN1 GINS1 GINS4 GIPC1 GIT2 GJA1 GJC1 GLOD4 GLRX GLRX3 GLS GLUL GMDS GMPR GMPR2 GNAS GNB1 GNB5 GNG12 GNL3L GNPAT GNPDA1 GNRH1 GOLGA8A GOLT1B GOSR1 GPAA1 GPATCH2L GPC3 GPLD1 GPN3 GPNMB GPR132 GPR135 GPR157 GPR162 GPR37 GPR37L1 GPRASP3 GRAMD1B GRAP GRB14 GRB7 GRIK4 GRIN2C GRINA GRM5 GRN GRP GRPEL1 GRWD1 GSPT1 GSS GTF2E2 GTF2H5 GTSE1 H1-0 H2AC6 H2AZ1 H2BC21 HACD1 HACD3 HADH HAT1 HAUS4 HCCS HCFC2 HCN2 HDAC1 HDAC2 HDAC5 HDDC2 HES2 HGH1 HGSNAT HIC2 HIF3A HIP1R HIRIP3 HJURP HK1 HLA-B HLA-DOA HLF HLTF HMG20B HMGA2 HMGCS1 HMGN4 HMMR HNMT HNRNPA1 HNRNPA2B1 HNRNPC HNRNPD HNRNPH1 HNRNPH3 HNRNPR HOXA11 HOXA6 HOXC13 HOXD3 HPD HPRT1 HPS1 HRH3 HS3ST1 HS3ST2 HSD17B10 HSD17B11 HSD17B12 HSDL2 HSF2 HSF4 HSP90AA1 HSPA4 HSPA6 HSPA8 HSPA9 HSPB1 HSPB6 HSPD1 HYAL3 IARS2 ICAM5 ICMT ID3 IDH2 IDH3G IER2 IER3 IER5 IFNAR1 IFNGR1 IFRD2 IFT20 IFT22 IFT74 IGBP1 IGF2R IGFBP6 IKZF5 IL11 IL17RC IL33 IL4R ILK ILRUN IMP3 IMPDH2 INCENP INPP1 INPP5K INSIG2 INTS1 INTS5 INTS9 IPO13 IPO8 IQGAP1 IRF6 IST1 ISYNA1 ITGAM ITGB1 ITGB1BP1 ITGB1BP2 ITGB3BP ITGB5 ITGB7 ITM2C ITPR3 ITSN1 JADE1 JADE2 JAK3 JCAD JMJD1C JPT1 JUN JUND KANK3 KARS1 KAT7 KATNIP KAZALD1 KCNC1 KCNE4 KCNH6 KCNK10 KCNK3 KCNMB1 KCNMB3 KCNN2 KCTD13 KCTD17 KCTD20 KDELR2 KDM2A KDM3A KDM5C KDM8 KDR KEAP1 KHDRBS1 KIDINS220 KIF13B KIF14 KIF15 KIF18A KIF18B KIF1A KIF1C KIF2C KIF4A KL KLF2 KLF8 KLHL2 KLHL23 KLHL3 KMT5B KNTC1 KPNA2 KPNA5 KPNB1 KRT10 KRT23 KRT31 KRT75 KRT8 LAD1 LAGE3 LAMB4 LAMC1 LAMC3 LAP3 LARGE1 LARP4 LARP6 LASP1 LATS1 LBH LBR LCMT1 LDB1 LDB2 LDB3 LDHB LFNG LGALS4 LGI1 LHFPL2 LHX6 LIG1 LILRB2 LILRB3 LILRB5 LIMD2 LIMK2 LIN37 LINS1 LIPA LITAF LLGL2 LMNB1 LMNB2 LMTK2 LNPEP LOXL2 LPCAT1 LPCAT3 LPCAT4 LPGAT1 LPIN1 LRBA LRFN3 LRIG2 LRP10 LRP5 LRPAP1 LRRC15 LRRC23 LRRC41 LRRC47 LRRC8B LRRK1 LSM2 LSM3 LSM4 LSM5 LSM6 LSS LTB LY6G6C LY96 LYPLA1 LYRM1 LZTR1 MACIR MADD MAEA MAFF MAGED1 MAGED2 MAGT1 MALL MAN1A2 MAN2B1 MAP1S MAP2K2 MAP2K3 MAP3K13 MAP3K2 MAP3K4 MAP3K7 MAP4K1 MAP4K2 MAP7D1 MAPK10 MAPK13 MAPK7 MAPK8 MAPK8IP2 MAPK9 MAPKBP1 MAPRE3 MAST2 MAST3 MATCAP2 MAU2 MB MBD2 MBNL1 MBTD1 MC4R MCAT MCFD2 MCM10 MCM3 MCM5 MCM9 MCTS1 MED23 MED25 MELK MEPCE METTL22 METTL5 MEX3C MFNG MFSD6 MGAT2 MGAT4C MGRN1 MGST3 MIA2 MIA3 MICA MICALL2 MID2 MIEF1 MIF MINDY2 MISP MKNK1 MLEC MLF1 MLH1 MLLT11 MLYCD MMP27 MNAT1 MOBP MOCS1 MOG MORF4L1 MOSPD1 MPC2 MPG MPHOSPH9 MPZL1 MRPL12 MRPL13 MRPL15 MRPL19 MRPL23 MRPL3 MRPL4 MRPS12 MRPS16 MRPS18B MRPS28 MRPS30 MRPS31 MRPS34 MRPS35 MRPS7 MS4A2 MSMO1 MSN MSR1 MSRB1 MSRB2 MT2A MTF2 MTFR1 MTHFD2 MTHFS MTIF2 MTM1 MTMR12 MTMR4 MTSS1 MVK MVP MXRA5 MYBL2 MYC MYCBP MYDGF MYH14 MYL12B MYL9 MYO7A MYOZ3 MYT1 N4BP2L2 NAALAD2 NAB2 NACAD NAE1 NALF2 NAP1L1 NAPG NARF NAT1 NBEA NBL1 NCAPD3 NCAPG NCAPG2 NCBP2 NCF4 NCK2 NCOA3 NCOR2 NDC1 NDP NDST3 NDUFA1 NDUFA3 NDUFA9 NDUFAF4 NDUFB11 NDUFB2 NDUFB3 NDUFB4 NDUFB7 NDUFS8 NDUFV2 NECAP1 NEDD4 NEIL3 NEK2 NELFB NENF NET1 NETO2 NEU1 NFE2L2 NFIX NFKB1 NFKBIA NFKBIL1 NFU1 NGF NHEJ1 NHP2 NIF3L1 NINJ1 NIP7 NIPA2 NIPAL2 NIPSNAP1 NIT1 NKAPD1 NKX3-1 NLRP2 NLRP3 NME4 NNT NOAZFP NOC3L NOL6 NOL8 NOLC1 NOP56 NOTCH4 NPC2 NPDC1 NPLOC4 NPM1 NPM3 NPTN NPTX2 NR2E1 NR2F2 NR3C1 NR6A1 NRBP1 NRCAM NRDC NRDE2 NRF1 NRIP1 NRXN3 NSA2 NT5DC2 NT5E NTF3 NUAK1 NUBP1 NUCB1 NUCKS1 NUCLEOLIN NUDCD3 NUDT13 NUDT3 NUMA1 NUP188 NUP205 NUP37 NUP54 NUP62 NUP85 NUP88 NUP93 NVL NXN NXPH3 NXPH4 OARD1 OAS1 OAZ1 OAZ2 OGDHL OGFRL1 OLAH OLFML1 OLFML3 OMD OPLAH OPTN ORMDL2 OSBP2 OSBPL10 OSBPL2 OSGIN1 OVOL2 OXA1L OXLD1 OXSR1 OXTR P2RX1 P3H2 P3H3 P4HA1 P4HA2 P4HB PACS1 PAFAH1B3 PALB2 PAN2 PARD6A PARN PARP11 PARP2 PARP4 PARP8 PAWR PAX3 PBX3 PBXIP1 PCBD1 PCCB PCDH1 PCDH17 PCDH7 PCDH8 PCDHA9 PCDHB11 PCDHB6 PCDHGA3 PCLAF PCMT1 PCMTD2 PCNA PCNX2 PCOLCE PCSK1 PCSK1N PCYOX1L PDCD4 PDCD6 PDE10A PDE1C PDE4A PDE5A PDE6B PDE6D PDE7B PDGFA PDGFRL PDHX PDK1 PDK4 PDLIM2 PDLIM3 PDPN PDS5A PEA15 PEBP1 PER2 PFAS PFDN5 PFKP PGAM1 PGF PGK1 PGLS PGM1 PGRMC2 PHACTR1 PHB1 PHB2 PHC1 PHF2 PHGDH PHKB PHLPP1 PI4K2A PI4KB PIAS3 PIEZO2 PIGG PIGN PIGT PIK3C2B PIK3CA PIK3CD PIK3R3 PIP4K2B PIP5K1C PJA2 PKIA PKIG PKM PKP2 PKP3 PLA2G15 PLA2G4A PLA2G5 PLA2G6 PLAUR PLCXD1 PLD2 PLEKHH3 PLEKHM1 PLEKHO1 PLEKHO2 PLIN2 PLK1 PLP2 PLPBP PLPPR1 PLSCR3 PLSCR4 PMEPA1 PMM2 PMPCA PMPCB PMS1 PNKP PNMT PNO1 PNP POFUT1 POGK POGZ POLA2 POLDIP3 POLE3 POLI POLM POLQ POLR1D POLR2A POLR2G POLR2H POLR2I POLR2L POLR3K POMGNT1 POP4 POP7 POPDC2 PPA2 PPARA PPAT PPCS PPFIA4 PPIA PPIC PPIG PPIH PPIL2 PPL PPM1E PPM1H PPP1CA PPP1CB PPP1CC PPP1R12A PPP1R16B PPP1R17 PPP1R37 PPP2R1A PPP2R2A PPP2R3C PPP2R5E PPP3CA PPP3CB PPP4C PPRC1 PRAF2 PRAMEF10 PRC1 PRDM1 PRDM10 PRDM2 PRDX1 PRDX2 PRDX3 PRDX4 PRDX6 PRELP PRG4 PRKAA2 PRKAB1 PRKCA PRKCG PRKCSH PRKG1 PRMT1 PRMT2 PRMT2IP PRMT3 PRMT5 PRMT7 PROCR PROS1 PRPF31 PRPF38B PRPF4 PRPS1 PRPS2 PRR7 PRRC1 PRSS23 PRSS53 PRSS8 PRUNE2 PRX PSD PSEN1 PSG2 PSIP1 PSMA3 PSMA4 PSMA7 PSMB2 PSMB3 PSMB4 PSMB5 PSMB8 PSMB9 PSMC1 PSMC6 PSMD1 PSMD10 PSMD4 PSMD8 PSME1 PSME2 PSME3 PSMG1 PSRC1 PSTPIP2 PTBP1 PTCD3 PTEN PTGES2 PTGES3 PTK2B PTPN1 PTPN12 PTPN18 PTPRC PTPRH PTPRK PTPRN2 PTRH2 PUF60 PUS1 PUS7 PUS7L PVR PWP1 PXDN PXMP2 PYCR1 PYGL QDPR R3HCC1L RAB11A RAB13 RAB15 RAB17 RAB1B RAB21 RAB6B RACGAP1 RAD21 RAD50 RAD51AP1 RAD54B RAD54L RAE1 RAF1 RALA RALB RALGAPA1 RALGPS2 RAMP1 RANBP10 RANGAP1 RAP1GDS1 RARRES2 RASA1 RASA3 RASGRP2 RASGRP3 RASIP1 RASSF8 RB1 RBBP7 RBCK1 RBFOX2 RBM14 RBM19 RBM28 RBM34 RBM42 RBM8A RBMX RCC1L RCHY1 RCN2 RDH11 REC8 RECQL RELB RENBP REPIN1 RERGL RFC2 RFC5 RFK RFNG RFTN1 RFWD3 RFXAP RGCC RGS10 RGS6 RHEB RHOC RIC3 RIC8B RIDA RIGI RIPK1 RIT1 RIT2 RMDN1 RNASEH2A RNF111 RNF125 RNF139 RNF167 RNF170 RNF19B RNF2 RNF216 RNF24 RNF4 RNMT RNPEPL1 RNPS1 ROBO1 ROBO3 ROR1 ROR2 RPA1 RPA3 RPAP2 RPAP3 RPH3A RPH3AL RPIA RPL14 RPL15 RPL17 RPL19 RPL22 RPL23A RPL28 RPL32 RPL35 RPL35A RPL36 RPL36AL RPL38 RPL41 RPL5 RPL7A RPL8 RPN1 RPP30 RPRD1A RPRD2 RPS16 RPS17 RPS2 RPS21 RPS23 RPS27 RPS27A RPS3 RPS3A RPS4X RPS4Y1 RPS6 RPS6KA1 RPS9 RPSA RRAGA RRAGD RRAS RRBP1 RRM1 RRP15 RRP9 RSF1 RSRC2 RSU1 RTCB RTF2 RTN1 RTN2 RTN4 RTRAF RUVBL1 S100A6 S100P S100PBP SACM1L SALL2 SAMD4A SAXO6 SCAMP4 SCAMP5 SCAND1 SCD SCG5 SCGB1D2 SCN3A SCN4A SCNN1D SCP2 SCPEP1 SCRN1 SCRN3 SDC1 SDF2 SDF4 SDHAF3 SDHB SEC13 SEC23A SEC61A1 SEH1L SELENBP1 SELP SEMA4A SEMA4D SEMA6C SENP6 SENP7 SEPHS2 SERBP1 SERGEF SERINC3 SERP1 SERPINB1 SERPINH1 SERPINI1 SERTAD3 SF3A1 SF3B2 SF3B3 SF3B4 SFMBT1 SFPQ SFRP5 SFXN1 SGCA SGCB SGCE SGPP1 SGSM2 SH2D3A SH3BGR SH3BGRL SH3BP5 SH3GLB1 SH3PXD2A SHB SHMT1 SIGLEC9 SIGMAR1 SIKE1 SIRT6 SIRT7 SIVA1 SKA1 SKIC2 SKIC3 SLA SLC11A2 SLC12A6 SLC15A2 SLC16A3 SLC16A6 SLC17A5 SLC19A1 SLC1A5 SLC22A5 SLC25A10 SLC25A15 SLC25A3 SLC25A32 SLC25A46 SLC25A6 SLC27A3 SLC27A5 SLC28A3 SLC29A3 SLC2A11 SLC30A1 SLC30A9 SLC35A1 SLC35B1 SLC37A1 SLC37A4 SLC38A1 SLC38A10 SLC38A2 SLC38A7 SLC4A2 SLC4A4 SLC61A1 SLC75A1 SLC7A1 SLC7A7 SLC9A6 SLIRP SLITRK3 SLK SLTM SMAD2 SMAP1 SMARCA2 SMARCA4 SMARCC1 SMARCC2 SMARCD2 SMARCE1 SMC1A SMC2 SMC4 SMG1 SMG7 SMIM7 SMNDC1 SMO SMPDL3B SMS SMUG1 SMYD3 SMYD5 SNAP29 SNAPC4 SND1 SNF8 SNRPB2 SNRPE SNRPF SNW1 SNX11 SNX17 SNX24 SNX6 SOD1 SOD2 SORBS3 SOS1 SOX12 SOX3 SOX4 SP100 SPAG9 SPATA20 SPC25 SPCS3 SPDEF SPDL1 SPI1 SPIDR SPOCK3 SPON2 SPR SPRED2 SPSB3 SPTAN1 SPTBN5 SPTLC2 SPTSSA SQSTM1 SRGN SRP54 SRPRB SRRM2 SRSF3 SRSF4 SRSF7 SS18L2 SSBP1 SSBP3 SSR1 SSR3 SSRP1 ST3GAL2 ST7 STAG2 STAMBP STAP1 STARD3 STARD5 STAT2 STAT6 STEAP1B STEAP4 STEEP1 STIL STIM1 STK25 STK38 STK39 STK4 STMN1 STOML2 STT3A STUB1 STX4 STYXL1 SUCLG2 SULT1A1 SULT4A1 SUPT16H SUPV3L1 SUV39H1 SUZ12 SVEP1 SYN1 SYNJ2BP SYNRG SYP SYPL1 SYT17 SYT5 TAC1 TACC3 TACO1 TACSTD2 TAF1C TAF2 TANC2 TARBP1 TASOR TATDN2 TAX1BP3 TBC1D4 TBCA TBCB TBCE TBKBP1 TBL1X TBPL1 TBX21 TBX6 TCEA2 TCEAL4 TCERG1 TCF7L2 TCTA TDP1 TENT4A TERF2IP TES TESK1 TET3 TFAM TFAP2A TFB1M TFB2M TFDP1 TFEC TFPI2 TGFBI TGFBR2 TGFBR3 TGOLN2 THAP3 THEMIS2 THG1L THOC7 THRA THSD7A THUMPD1 THY1 TIA1 TIAL1 TIAM1 TIMM10 TIMM17A TIMM17B TIMM23 TIMM8A TIMM9 TIMP2 TIPARP TIPIN TJAP1 TLCD3A TLE1 TLN2 TLR5 TM9SF4 TMBIM6 TMCC1 TMCO1 TMED10 TMEM109 TMEM11 TMEM120B TMEM140 TMEM158 TMEM176B TMEM184B TMEM187 TMEM40 TMEM50A TMEM59 TMLHE TMT1A TMX1 TNFAIP3 TNFRSF12A TNFRSF21 TNIP1 TNN TNPO3 TOLLIP TOM1L2 TOMM34 TOMM70 TOP1 TOP2A TOP3B TOP6BL TOPBP1 TOR1A TOX3 TP53 TP53BP2 TP63 TP73 TPBG TPI1 TPM1 TPPP3 TPSAB1 TPX2 TRA2B TRADD TRAIP TRAM2 TRAP1 TRAPPC12 TRAPPC3 TRAPPC4 TRAPPC8 TREM2 TREX2 TRIB2 TRIB3 TRIM2 TRIM24 TRIM28 TRIM45 TRIM46 TRIP11 TRIP13 TRIP4 TRMO TRMT61B TRNAU1AP TRO TROAP TRPC6 TRPM1 TRPS1 TSC2 TSC22D2 TSEN2 TSG101 TSGA10 TSLIG3A TSNAX TSPAN4 TSPAN6 TSPAN8 TSPO TSPYL4 TSR1 TST TTC17 TTC39A TTK TTN TUBB TUBB3 TUBB4A TUBB6 TUBG1 TUFM TUSC3 TXLNA TXNDC9 TXNL4A TXNRD1 TXNRD3 TYMS TYROBP TZMP1 U2AF1 U2SURP UAP1 UBE2A UBE2C UBE2D2 UBE2D3 UBE2H UBE2J1 UBE2S UBE2V2 UBE3C UBE4B UBL3 UBOX5 UBP1 UBQLN2 UBR5 UBXN2B UBXN6 UBXN7 UCHL5 UCK2 UFM1 UGCG UMPS UNC119B UNC13A UNC5C UPP1 UQCC1 UQCR10 USF2 USO1 USP11 USP12 USP21 USP22 USP27X USP33 USP5 USP7 UTP11 UTP20 UTRN VAPA VAPB VAT1 VBP1 VCL VCP VDAC1 VEGFA VKORC1 VPS28 VPS33A VPS39 VPS54 WAS WASHC3 WASHC4 WDFY3 WDR12 WDR43 WDR45 WDR46 WDR59 WDR6 WDR76 WDR77 WDR82 WDTC1 WFS1 WIPF2 WIPI1 WSB1 WTAP XBP1 XCL1 XDH XPO1 XPO6 XPOT YARS1 YBX1 YBX3 YIF1A YIPF3 YJU2 YOD1 YPEL5 YRDC YTHDC1 YTHDF2 ZBTB16 ZBTB18 ZBTB22 ZBTB39 ZBTB43 ZBTB7A ZBTB7B ZC3H11A ZC3H13 ZC3H15 ZC3H3 ZCCHC24 ZCWPW1 ZDHHC24 ZDHHC6 ZEB1 ZER1 ZFAND3 ZFAND5 ZFP37 ZFYVE26 ZKSCAN3 ZKSCAN4 ZMAT5 ZMYM3 ZNF10 ZNF112 ZNF132 ZNF135 ZNF148 ZNF154 ZNF180 ZNF215 ZNF217 ZNF225 ZNF232 ZNF235 ZNF236 ZNF253 ZNF277 ZNF335 ZNF35 ZNF391 ZNF395 ZNF419 ZNF423 ZNF432 ZNF442 ZNF444 ZNF446 ZNF451 ZNF484 ZNF606 ZNF609 ZNF688 ZNF75D ZNF768 ZNF771 ZNF93 ZNRD2 ZSCAN16 ZSCAN5A ZSWIM1 ZW10 ZWINT ZXDC

Column: Table1.XLSX-target_module_dn_symbol-Unnamed_40
Caption: Click here for additional data file
Genes (2243): AARS1 ABCA1 ABCB6 ABCD1 ABCE1 ABCF3 ABHD3 ABHD5 ABHD8 ABI2 ABL1 ACACA ACADVL ACD ACE ACLY ACOT9 ACP2 ACP3 ACSF2 ACSL5 ACSL6 ACSM5 ACTN1 ACTR1A ACTR6 ACVRL1 ACYP1 ADAM10 ADAM23 ADAP2 ADCY1 ADD3 ADGRG1 ADH5 ADI1 ADIPOQ ADIPOR1 ADM2 ADO ADPRM ADRA2C ADTRP AFAP1 AFF4 AGPAT4 AHCY AHCYL1 AHI1 AIM2 AIMP2 AIRIM AKAP13 AKAP7 AKAP9 AKR1A1 AKR1B10 AKR7A2 AKT1 ALAS1 ALDH3A2 ALDH6A1 ALDH7A1 ALDOA ALOX12 ALPK1 AMD1 AMOT ANAPC1 ANAPC13 ANGPTL2 ANKH ANKLE2 ANKMY1 ANKRD36 ANKRD49 ANKRD6 ANO10 ANO2 ANXA1 ANXA2 ANXA4 ANXA6 ANXA7 AOAH AP2B1 AP3D1 AP4S1 AP5Z1 APAF1 APBB1 APEH APH1A APLNR APLP1 APP AQP4 AR ARAF ARAP1 ARB2A AREG ARF1 ARF4 ARFGAP2 ARFIP2 ARHGAP1 ARHGAP10 ARHGAP19 ARHGEF15 ARID4A ARID4B ARK2N ARL1 ARL15 ARL2 ARL4C ARL6IP1 ARL6IP4 ARNT2 ARPC1B ARPP19 ARVCF ASCC3 ASF1B ASIC2 ASMTL ASNS ASS1 ASTN1 ATAD3A ATF1 ATF6 ATG13 ATG3 ATIC ATMIN ATOSB ATP13A2 ATP1B1 ATP2A3 ATP2C2 ATP5MC1 ATP5MC3 ATP5MJ ATP6V0B ATP6V1B2 ATP6V1D ATP6V1F ATP6V1G1 ATP7A ATPAF2 ATRAID ATRNL1 ATXN2 ATXN7L3B AUNIP AURKA AURKAIP1 AURKB AUTS2 AZGP1 B3GALT2 B4GALNT1 B4GAT1 BACE1 BAG1 BAG3 BANF1 BAP1 BASP1 BATF3 BAX BAZ2B BBIP1 BBS10 BBS9 BCAT1 BCKDK BCL11B BCL2L11 BCL2L13 BCL6 BCL7B BCS1L BDH1 BET1L BEX1 BEX4 BFSP1 BHLHE41 BICD2 BID BIRC5 BLK BLTP2 BLVRA BNC1 BNIP1 BNIP3 BNIP3L BOP1 BPTF BRCA1 BRD8 BSDC1 BSN BTBD2 BUB1 BUB1B BUB3 BUD23 BUD31 BYSL BZW1 BZW2 C10orf95 C14orf93 C1GALT1C1 C1QBP C1QL1 C1QTNF1 C1orf174 C2CD5 C2orf68 C5AR1 CA14 CA2 CAB39 CACFD1 CACNA1C CACNA1G CALB2 CALCOCO1 CALU CAMK1D CAMKK2 CAMSAP2 CAMTA2 CANT1 CAP1 CAPN1 CAPN10 CAPN7 CARD9 CARF CARS1 CASC3 CASK CASP7 CAST CBFB CBR3 CBS CBX1 CBX3 CBX5 CC2D1A CCDC177 CCDC186 CCDC22 CCDC25 CCDC28A CCDC85B CCDC91 CCHCR1 CCL19 CCL21 CCN1 CCN4 CCNA2 CCNB1 CCNB2 CCNC CCNE2 CCNF CCNJL CCPG1 CCRL2 CCS CCT4 CCT5 CCT6A CCT7 CD14 CD300A CD3D CD44 CD46 CD52 CD59 CD6 CD68 CD81 CD8A CDC123 CDC20 CDC25A CDC25B CDC45 CDCA3 CDCA8 CDH11 CDH8 CDIP1 CDIPT CDK10 CDK19 CDK2AP1 CDK4 CDK7 CDKN1A CDKN2B CDKN3 CEACAM1 CEBPA CEBPB CEBPG CEMIP2 CENPA CENPB CENPF CENPN CENPU CEP131 CEP15 CEP162 CEP164 CEP55 CEP63 CFAP20 CFAP45 CFAP46 CGREF1 CHAF1A CHCHD3 CHD5 CHEK2 CHERP CHI3L1 CHI3L2 CHIC2 CHMP1B CHMP2A CHMP4A CHPT1 CHRNA10 CHST1 CHST3 CIAPIN1 CIB2 CIRBP CISD1 CKAP2 CKAP5 CKS1B CKS2 CLCN6 CLEC5A CLK4 CLN3 CLN6 CLSTN1 CLTA CLTC CLTCL1 CMC2 CMKLR1 CNBP CNIH4 CNN2 CNN3 CNNM2 CNOT6 CNP CNPPD1 CNTLN COA1 COASY COG2 COL13A1 COL14A1 COL21A1 COL4A4 COL4A5 COL5A2 COL6A1 COL9A1 COMMD4 COMMD9 COPB2 COPS3 COPS6 COPS7A COPZ1 CORO1A CORT COTL1 COX16 COX17 COX5B COX6B1 COX7A2 COX7C COX8A CP CPD CPE CPEB3 CPNE3 CPSF1 CPTP CREBZF CRELD2 CRHR1 CRIM1 CRK CROCC CRTAP CRYM CRYZ CSE1L CSF1 CSF2 CSGALNACT1 CSK CSNK1A1 CSRP1 CST6 CTBS CTDNEP1 CTDP1 CTDSPL CTF1 CTNND1 CTNS CTPS1 CTSK CTSL CUEDC2 CUL9 CUX2 CXCR3 CXXC1 CXXC4 CYB5R3 CYP11A1 CYP46A1 CYP4B1 CYTH4 DAG1 DAPK2 DAPP1 DARS2 DBF4 DBF4B DBI DBT DCAF1 DCAF6 DCHS1 DCK DCTD DCTN2 DCTPP1 DCX DDO DDR2 DDX17 DDX18 DDX19A DDX41 DDX50 DECR1 DENND1B DENR DES DESI2 DFFA DFFB DGCR2 DGKI DGUOK DHCR24 DHDDS DHRS7 DHTKD1 DHX30 DHX38 DHX9 DIAPH2 DIMT1 DIPK1A DKK1 DLD DLEC1 DLG3 DLGAP4 DLGAP5 DLK1 DMAC2 DNAAF1 DNAAF2 DNAJA3 DNAJB1 DNAJB12 DNAJB14 DNAJB5 DNAJB6 DNAJB9 DNAJC11 DNAJC17 DNAJC22 DNAJC3 DNAL4 DNASE1L1 DNM1 DNM3 DNMT3A DNPEP DNPH1 DOC2A DOCK1 DOCK3 DOCK5 DOP1A DPAGT1 DPH2 DPM3 DPYSL2 DRAM1 DRAP1 DRG1 DSCC1 DTL DTX3 DUOX2 DUSP11 DUSP14 DUSP26 DUSP3 DUT DYNLT1 DYNLT3 DZIP3 E2F4 E2F6 E2F8 E4F1 EAPP EBNA1BP2 EBP ECHDC2 ECI2 ECM2 EDC3 EDEM2 EDF1 EDN1 EED EEF1A1 EEF1A2 EEF1AKMT3 EFCAB11 EFCAB14 EFCC1 EFEMP1 EFS EGFR EGLN1 EHD1 EIF1 EIF2B1 EIF2B3 EIF2S2 EIF3I EIF4A1 EIF4A3 EIF4EBP1 EIF4G2 EIF4H EIF5 EIF6 ELAC2 ELAVL4 ELK3 EMC6 EMC8 EMD ENGASE ENO1 ENOPH1 ENOX2 ENTPD7 ENTREP2 EPHA3 EPHB1 EPRS1 EPS8L1 ERBB2 ERBB3 ERCC8 ERG28 ERH ERI3 ERN1 ESR2 ETAA1 ETF1 ETFB ETNK1 EVL EXO1 EXOSC4 EXOSC8 EXOSC9 EXT1 EXTL1 EZH2 F3 FABP5 FADS1 FAM131A FAM131B FAM193B FAM32A FASN FASTKD5 FBL FBLN1 FBXO21 FBXO28 FBXO41 FDFT1 FEZF2 FFAR3 FGD6 FGF14 FGF2 FGF5 FHL1 FHL2 FICD FIG4 FKBP11 FKBP14 FKBP1A FKBP3 FKBP5 FKBP8 FKBP9 FKRP FLCN FLNA FLOT2 FMO5 FN1 FNTA FOLR2 FOSB FOXA1 FOXF1 FOXG1 FOXM1 FOXO3 FOXP3 FOXRED2 FPGT FPR3 FRAT2 FRG1 FRMD4B FRMPD4 FRS2 FRYL FRZB FTL FUT1 FUZ FXR2 FXYD5 FXYD7 FZD2 FZD5 G3BP2 G6PD GAA GABBR1 GABBR2 GABPB1 GABRA1 GABRA4 GABRE GADD45GIP1 GAK GALE GALNT1 GALNT11 GALNT6 GAN GAPVD1 GAR1 GAS2L1 GCC1 GCC2 GCFC2 GCLC GCNT3 GDAP1 GDF15 GEMIN2 GET1 GFUS GGT5 GIPC1 GIT2 GJA1 GJA4 GLOD4 GLRX GLRX3 GLT8D2 GNAI2 GNAS GNB1L GNB5 GNE GNG13 GNL3 GNPDA1 GOLGA5 GOLGB1 GOLPH3L GORASP2 GOSR2 GOT1 GOT2 GP5 GPAA1 GPBP1L1 GPC5 GPD1 GPKOW GPN3 GPR135 GPR157 GPR37L1 GPR63 GPR65 GRB7 GREB1 GREB1L GRIK4 GRIN1 GRK4 GRN GRTP1 GSPT1 GSTM3 GTF2A2 GTF2B GTF3C2 GTPBP4 GTPBP8 GTSE1 GYG1 GYPC GYS2 GZMM H1-2 H2AC8 H2BC11 H2BC21 HAAO HACD3 HADH HAPLN1 HAPLN2 HARS1 HAS1 HAUS4 HAUS5 HBP1 HDAC2 HDAC6 HDAC9 HDDC2 HDGF HERC2 HES2 HFE HHEX HIBCH HIF1A HIGD2A HILPDA HIPK2 HIRIP3 HJURP HK1 HLTF HMG20B HMGA1 HMGA2 HMGCS1 HMGN4 HMMR HNRNPA0 HNRNPA2B1 HNRNPAB HNRNPD HNRNPF HNRNPH1 HNRNPH3 HNRNPU HOXA2 HOXB3 HPCA HPCAL1 HPRT1 HPS1 HRH3 HSD17B10 HSD17B12 HSD17B3 HSP90AA1 HSPA12A HSPA1A HSPA4 HSPA8 HSPB1 HSPB8 HSPD1 HSPG2 HYI IARS2 ICAM3 ICMT ID2 IDH1 IDH3A IDO1 IDS IER3 IFITM2 IFNAR1 IFRD2 IGF2BP2 IGF2R IGFBP3 IGFBP4 IGSF1 IKZF3 IL18RAP IL36G IL36R ILK ILRUN IMP3 IMPA1 IMPDH2 INAVA ING3 INPP1 INPP5A INPP5D INSIG1 INTS13 INTS14 IQSEC2 IREB2 IRF1 IRF2BP1 IRF3 IRF6 IRX4 ISOC2 ITFG1 ITGA2 ITGA4 ITGA9 ITGAE ITGB1BP1 ITGB5 ITGB7 ITM2C ITPA ITPR1 ITSN2 IZUMO4 JADE1 JAG1 JAK2 JHY JMJD6 JPH2 JPT1 JUN JUNB KALRN KANSL1L KAT6A KAT7 KAZN KCNAB1 KCNAB3 KCNB1 KCNC1 KCND1 KCNJ2 KCNJ9 KCNK10 KCNK15 KCNMB4 KCNQ1 KCTD14 KDELR2 KDM1A KDM2A KDM3A KDM4C KDM5A KDM6B KDR KERA KHDRBS1 KIAA0232 KIDINS220 KIF11 KIF13B KIF14 KIF15 KIF18B KIF20A KIF2C KIF4A KIFBP KIRREL1 KITLG KL KLC2 KLF3 KLHL18 KLHL23 KLHL9 KLRF1 KNL1 KNOP1 KPNA2 KPNA5 KRT10 KRT17 KRT18 KRT23 KRT32 KRT37 KRT7 KRT76 KRT8 KTN1 KYAT1 KYAT3 LAG3 LAIR1 LAMB4 LAMC1 LANCL1 LARP4 LARP4B LASP1 LATS1 LBR LDB2 LDHB LDLRAD4 LEPR LETMD1 LGALS1 LGALS9 LGALSL LHFPL2 LIAS LIG1 LILRB3 LIMA1 LIMS2 LIN7B LIPE LIPG LMF2 LMNB1 LMNB2 LONP1 LOXL2 LPAR2 LPAR3 LPAR6 LPGAT1 LPL LRFN3 LRIG2 LRP1 LRP10 LRP12 LRP2 LRPAP1 LRRC41 LRRC59 LRRN2 LSG1 LSM14B LSM4 LSM5 LSS LST1 LY6E LYPLA1 LZTR1 M6PR MACF1 MACROD1 MACROH2A2 MAD2L1 MAFF MAGED2 MALT1 MAN2B1 MAN2C1 MAP1S MAP2K2 MAP3K10 MAP3K4 MAP3K7 MAP4K2 MAP7D3 MAPK1 MAPK8IP2 MAPK9 MAPKAPK2 MAPT MARCKS MAST1 MAST2 MAST3 MATCAP2 MBNL1 MBOAT7 MC4R MCM3 MCM5 MCM9 MCTS1 MDH2 MEAK7 MED17 MED20 MED24 MED7 MED8 MEGF6 MEIS2 MEST METAP1 METTL1 METTL22 METTL3 MFAP2 MFAP3L MGLL MGST2 MICU2 MID2 MIER2 MIF MILR1 MINPP1 MIS18A MKNK1 MLEC MLLT11 MLST8 MMACHC MMP14 MMP24 MMP27 MMUT MN1 MOB3B MOBP MOCS2 MOCS3 MON2 MORF4L1 MPC2 MPHOSPH9 MPI MPV17 MPZL1 MRAS MRM1 MRPL11 MRPL12 MRPL16 MRPL17 MRPL19 MRPL20 MRPL39 MRPL42 MRPL46 MRPL49 MRPL58 MRPS11 MRPS12 MRPS16 MRPS18A MRPS27 MRPS31 MRPS33 MRPS7 MRTO4 MS4A4A MS4A6A MSH3 MSH6 MSN MSRB1 MST1R MTA1 MTCH2 MTDH MTERF3 MTERF4 MTG1 MTHFD1 MTHFD2 MTM1 MTMR2 MTMR3 MTR MTSS1 MXD1 MYBL1 MYC MYCBP MYG1 MYO16 MYO7A MYOT MYOZ1 MYRF MZT2A N4BP2L2 N4BP3 NAA15 NAALADL1 NABP2 NADSYN1 NAGLU NAGPA NALF1 NAP1L1 NAPG NARS1 NARS2 NAT10 NBEA NBN NBR1 NCAPD2 NCAPG NCAPG2 NCAPH NCBP1 NCK2 NCKAP1 NCOA4 NCSTN NDOR1 NDRG2 NDUFA1 NDUFA5 NDUFA9 NDUFAB1 NDUFAF4 NDUFC1 NDUFS8 NEB NEIL3 NELFE NENF NET1 NETO2 NEU1 NFAT5 NFE2L3 NFKB2 NFKBIA NFU1 NGDN NGF NGFR NGRN NHEJ1 NHP2 NID2 NIPA2 NIPBL NIPSNAP1 NIPSNAP3B NIT1 NIT2 NKAPD1 NKX3-1 NLGN3 NLRX1 NME4 NME5 NMNAT2 NMT1 NMU NNT NOC2L NOCT NOLC1 NOP56 NOSIP NOTCH3 NOVA1 NPC2 NPDC1 NPEPL1 NPM3 NPR2 NPTX2 NR0B2 NR1D2 NR2F2 NR2F6 NRIP1 NRIP2 NRXN1 NSD3 NSMF NSUN5 NT5DC2 NT5E NTSR2 NUAK1 NUBPL NUCKS1 NUDCD3 NUDT18 NUP107 NUP188 NUP214 NUP37 NUP54 NUP58 NUP62 NUP85 NUP88 NUSAP1 NVL OARD1 OAS1 OASL OCA2 OGT OLFML2B OLFML3 OMD OPA1 OR10H3 OR12D2 ORMDL2 OS9 OSBPL10 OSBPL8 OSGEPL1 OSMR OXA1L OXLD1 OXSM OXSR1 P2RY2 P3H2 P4HA2 PA2G4 PAAF1 PACC1 PACS1 PAFAH1B1 PAFAH1B3 PAFAH2 PAICS PAIP2B PAK1IP1 PAK3 PAK4 PAPPA PAPSS2 PAQR3 PARD6A PARP1 PARP2 PATJ PATZ1 PAX8 PAXIP1 PBX1 PCBD1 PCCB PCDH8 PCGF2 PCGF3 PCK1 PCM1 PCMT1 PCNA PCYOX1L PDCD5 PDE3A PDE4A PDE6D PDE7B PDGFA PDGFB PDGFC PDGFD PDHB PDHX PDIA5 PDIA6 PDK2 PDLIM2 PDPN PDPR PDS5A PDSS1 PDZD7 PEX10 PEX14 PFAS PFKL PFKP PFN1 PGAM1 PGAP6 PGBD5 PGF PGK1 PGM1 PGM5 PGRMC1 PHACTR4 PHB1 PHB2 PHC1 PHC3 PHF2 PHKA2 PHKB PHLDA1 PHTF2 PI4K2A PI4KA PIAS4 PIERCE1 PIGQ PIGT PIGV PIK3C2B PIK3CA PIK3IP1 PIK3R4 PILRA PIN1 PIP4K2A PIP4K2B PITRM1 PITX2 PKD2 PKIG PKN1 PLA2G12A PLA2G15 PLA2G4A PLA2R1 PLCB1 PLCD1 PLCG2 PLCL1 PLD2 PLEKHA5 PLEKHF2 PLEKHH3 PLEKHJ1 PLEKHM1 PLIN2 PLIN3 PLK1 PLK3 PLK4 PLOD1 PLOD2 PLP2 PLS1 PLVAP PLXNA2 PLXNB3 PMM2 PMS1 PNISR PNMA1 PNMT PNP PNPLA4 POLB POLD1 POLD4 POLDIP3 POLE2 POLI POLR1F POLR2C POLR2D POLR2F POLR2I POLR2K POLR2L POLR3G POLR3K POLRMT POMGNT1 POP1 POP4 POU3F3 PPA2 PPARA PPFIA3 PPFIBP1 PPFIBP2 PPIA PPIH PPIP5K1 PPM1F PPOX PPP1CA PPP1R10 PPP1R12A PPP1R14B PPP1R16B PPP1R1A PPP1R2 PPP1R9A PPP2CB PPP2R1A PPP2R2A PPP2R3A PPP2R3B PPP2R3C PPP2R5B PPP2R5E PRAF2 PRC1 PRCP PRDM1 PRDM10 PRDX3 PRDX4 PRDX6 PREB PRKACA PRKAG2 PRKAR1A PRKAR2B PRKCA PRKCSH PRKDC PRKN PRLR PRMT1 PRODH2 PRPF3 PRPF39 PRPF4 PRPF40A PRPF6 PRPS1 PRRG2 PRSS16 PRSS21 PRUNE2 PSD PSEN1 PSIP1 PSMA3 PSMA5 PSMA6 PSMA7 PSMB1 PSMB10 PSMB2 PSMB3 PSMB8 PSMC6 PSMD10 PSMD12 PSMD13 PSMD14 PSMD4 PSMD9 PSME1 PSME2 PSME3 PSME3IP1 PSMG1 PSMG2 PSRC1 PTDSS1 PTDSS2 PTGES PTGES3 PTGIR PTGIS PTGS1 PTK2 PTOV1 PTPA PTPN1 PTPN12 PTPN2 PTPRK PTTG1 PUF60 PUM2 PURA PUS7 PUS7L PVR PXMP2 PYCR1 QDPR R3HCC1 R3HDM2 RAB15 RAB1B RAB33B RAB38 RAB3D RAB40B RAB4B RAB6A RAB6B RABEP1 RABIF RACGAP1 RACK1 RAD1 RAD51 RAD51AP1 RAD51B RAE1 RAI14 RALA RALGAPB RALGPS1 RANBP2 RANBP9 RAP2A RARS1 RASA3 RASAL2 RASGRP3 RASSF4 RBBP4 RBFOX2 RBM14 RBM15 RBM25 RBM28 RBM41 RBM4B RBMS2 RBMX RCAN2 RCBTB2 RCC1L RCN2 RDH11 RECK REEP2 REEP5 RELB REM1 RER1 RETSAT RFC1 RFC3 RFNG RFTN1 RFX3 RGCC RGS12 RGS16 RHBDL1 RHOBTB3 RHOF RHOQ RIF1 RIGI RIMS3 RIN3 RMC1 RNASEH2A RNF10 RNF111 RNF130 RNF141 RNF19B RNF38 RNF39 RNF4 RNF44 RNMT RNPS1 RORA RORC RPA1 RPA2 RPAP3 RPIA RPL15 RPL19 RPL23A RPL26L1 RPL27A RPL31 RPL32 RPL36 RPL36AL RPL37 RPL6 RPLP0 RPRM RPS13 RPS14 RPS15A RPS16 RPS19 RPS2 RPS23 RPS25 RPS27 RPS3A RPS6 RPS6KA6 RPS7 RPS8 RPS9 RRAGA RRAGC RRP1B RSRC1 RTN2 RTRAF RUBCN RUNDC3B RUVBL1 RUVBL2 RXRG RXYLT1 RYBP RYR1 RYR3 S100A14 S100A5 S100B S100PBP S1PR1 SACM1L SAFB2 SAR1A SART3 SAV1 SBNO1 SCAF8 SCAMP4 SCAND1 SCARB1 SCGB1D2 SCGN SCN3B SCN4A SCP2 SCRIB SCRN3 SDC2 SDC4 SDF2L1 SDHB SDS SEC11A SEC13 SEC24A SEC61A1 SEC61A2 SECISBP2L SEH1L SELE SELENBP1 SEMA3A SEMA5A SEMA6C SEMA6D SERPINB8 SERPINE2 SERTAD2 SETD2 SF1 SF3A1 SF3B3 SGCB SGK1 SGK2 SH2D3A SH2D4A SH3BP2 SH3BP5 SH3PXD2A SHB SHCBP1 SHFL SHLD2 SHOC2 SHROOM2 SIGLEC7 SIGLEC9 SIGMAR1 SIRT4 SKIC2 SKIC8 SKP1 SLA SLBP SLC12A4 SLC12A7 SLC14A2 SLC19A2 SLC1A6 SLC22A5 SLC23A2 SLC24A1 SLC25A11 SLC25A20 SLC25A36 SLC26A6 SLC27A6 SLC29A1 SLC29A2 SLC29A3 SLC2A11 SLC31A2 SLC33A1 SLC35B1 SLC35C1 SLC35E2B SLC38A7 SLC39A6 SLC4A1AP SLC4A3 SLC50A1 SLC52A2 SLC61A1 SLC6A8 SLC7A1 SLC7A11 SLC7A7 SLC7A8 SLC8A2 SLC9A7 SLCO1C1 SLCO3A1 SLIRP SLIT1 SMAD2 SMAGP SMARCA2 SMARCA4 SMARCC1 SMARCD2 SMARCE1 SMC1A SMC2 SMC4 SMG1 SMIM7 SMNDC1 SMU1 SMURF1 SNAI2 SNAPC3 SNCB SND1 SNF8 SNRNP40 SNRNP70 SNRPA SNRPA1 SNRPB SNRPC SNRPD1 SNRPD2 SNRPE SNRPG SNRPN SNX13 SNX3 SNX6 SNX7 SOAT1 SOCS1 SORBS3 SORD SOWAHC SOX12 SOX4 SP100 SP4 SPAG5 SPAG7 SPAG9 SPATA20 SPC25 SPDL1 SPEN SPG21 SPIDR SPINT1 SPON2 SPOP SPR SPRED2 SPRING1 SPRY1 SPSB1 SPTB SPTBN5 SQSTM1 SREBF1 SREK1 SRGAP3 SRGN SRP54 SRP72 SRRM1 SRSF3 SRSF6 SRSF7 SS18L2 SSBP1 SSR1 SSR2 SSRP1 ST6GALNAC2 ST8SIA3 STAG1 STAMBP STC2 STIP1 STK16 STK25 STMN1 STOM STRADA STRN3 STRN4 STUB1 STX12 STX16 STX4 STX6 STX7 STXBP1 STYK1 STYXL1 SUCLG2 SULF1 SULT1A2 SUPT16H SUPT20H SUPT5H SUPT7L SUPV3L1 SUSD4 SUV39H1 SUZ12 SV2A SYNDIG1 SYNE2 TAC1 TACO1 TAF1 TAF10 TAF11 TARBP1 TARBP2 TARDBP TARS1 TARS2 TASP1 TBC1D12 TBC1D17 TBL1X TBP TBPL1 TBX19 TBX5 TCEA2 TCEAL2 TCEAL4 TCERG1 TCF21 TCF4 TCF7L1 TCF7L2 TCL1A TCN2 TCP11L1 TDP1 TEAD4 TECR TEDC2 TEF TEFM TENT4A TEP1 TERF2IP TES TEX30 TFAP2A TFAP2C TFB2M TFDP1 TFG TFPI2 TGM1 THAP11 THBS3 THEM6 THNSL1 THOP1 THSD7A TIAL1 TIMCC TIMELESS TIMM10 TIMM13 TIMM9 TIMP1 TIMP4 TIPARP TIPIN TJAP1 TJP1 TK1 TLCD3A TLE1 TLK2 TLR2 TLR7 TM7SF2 TM9SF2 TM9SF3 TMBIM4 TMBIM6 TMC6 TMCO1 TMED1 TMED10 TMED2 TMEM109 TMEM11 TMEM123 TMEM14B TMEM158 TMEM185B TMEM214 TMEM248 TMEM255A TMEM41B TMEM50A TMEM59 TMEM97 TMOD2 TMUB2 TNFRSF11A TNFRSF11B TNFRSF12A TNFRSF21 TNFRSF25 TNFSF15 TNIP1 TNK1 TNNI3 TNNI3K TNRC6B TNS2 TNS3 TOLLIP TOMM20 TOMM34 TOMM70 TOP2A TOP2B TOR3A TOX TP53BP1 TP73 TPI1 TPM1 TPM2 TPPP TPRKB TPSB2 TPX2 TRADD TRAK2 TRANK1 TRAP1 TRAPPC10 TRAPPC12 TRAPPC3 TRAPPC6A TRIAP1 TRIB1 TRIB3 TRIM32 TRIM33 TRIM37 TRIM38 TRIM5 TRIM62 TRIP11 TRIP13 TRMT1 TRMT61B TRO TROAP TRPC1 TRPC6 TRPM3 TSC22D2 TSEN2 TSEN34 TSKU TSNAX TSPAN12 TSPAN3 TSPAN4 TSPO TSPYL5 TTBK2 TTC19 TTC4 TTC9 TTK TTLL1 TTLL3 TUBA1A TUBA1B TUBA4A TUBB TUBB3 TUBB4B TUFM TUSC3 TUT7 TXK TXLNA TXNDC9 TXNL4A TXNRD1 TYMS UAP1 UBA2 UBE2A UBE2C UBE2D2 UBE2E1 UBE2S UBE2Z UBE3C UBOX5 UBQLN2 UBR4 UBXN4 UCK2 UFSP2 UGGT1 UIMC1 ULK1 UMPS UNC119B UNC13A UNC93A UNC93B1 UPK1A UPP1 UQCC1 UQCR10 URM1 UROS USP1 USP22 USP25 USP27X USP32 USP39 USP49 USP6NL USP7 USP9X USPL1 UTP11 UTP3 VAMP1 VAT1 VCL VCP VDAC1 VDAC2 VDAC3 VEGFA VIM VIP VIPR2 VNN2 VPS11 VPS26C VPS33A VPS4A VRK1 VRK3 VSIG4 VTI1B WARS1 WAS WASHC4 WASHC5 WASL WDR11 WDR12 WDR48 WDR59 WDR74 WDR76 WDR82 WHR1 WHRN WIPF2 WNT5A WRAP53 WTAP WWOX XBP1 XCL1 XPO1 XPO6 XPO7 XRCC4 YARS2 YEATS2 YIF1A YIPF1 YIPF3 YKT6 YME1L1 YTHDF2 YTHDF3 YWHAB YWHAH YWHAQ YWHAZ ZBED2 ZBED8 ZBTB11 ZBTB17 ZBTB22 ZBTB7B ZC3H11A ZC3H12A ZC3H13 ZC3HAV1 ZCCHC24 ZDHHC24 ZDHHC3 ZFP30 ZFP37 ZFP64 ZFX ZFYVE9 ZKSCAN8 ZMAT4 ZMPSTE24 ZMYM3 ZNF10 ZNF112 ZNF140 ZNF154 ZNF180 ZNF225 ZNF226 ZNF232 ZNF234 ZNF235 ZNF253 ZNF263 ZNF273 ZNF292 ZNF33B ZNF395 ZNF408 ZNF428 ZNF440 ZNF442 ZNF510 ZNF557 ZNF576 ZNF609 ZNF623 ZNF667 ZNF668 ZNF672 ZNF675 ZNF711 ZNF76 ZNF768 ZNF771 ZNHIT3 ZSCAN9 ZWINT ZYX
